Paper: PMC7010953
Source: Rummagene, which extracts columns of genes from supplementary tables. Genes are given as human symbols even where the study used another organism, and not in the table's order.

Column: fgene-11-00017.nxml--Gene
Caption: 0.842 with 174 genes. 3NN performed best. The corresponding 41 genes were shown in **Table 1**  The 41 genes selected by mRMR and IFSCCDC92BRP44CDK19CD320ATP1B1DRAP1DUSP6RAP1GAPGALESSBP2UBE2L6CCND3PAFAH1B1RBM6C5SDHBGRB10UFM1ARL4CPMAIP1
Genes (21): COL4A1, NSDHL, BAMBI, STX1A, CSNK1E, FEZ2, RGS2, TP53, GNPDA1, KTN1, HMGA2, CEBPA, NR3C1, CEBPD, PAK4, MMP1, MTHFD2, PPIC, TRIB3, CTSL, PHKA1

Column: fgene-11-00017.nxml--Gene_1
Genes (20): DUSP6, RAP1GAP, PMAIP1, C5, GALE, CCDC92, MPC2, ATP1B1, PAFAH1B1, CCND3, SDHB, CD320, GRB10, SSBP2, CDK19, DRAP1, ARL4C, UFM1, RBM6, UBE2L6
